Paper: PMC12687336
Source: Rummagene, which extracts columns of genes from supplementary tables. Genes are given as human symbols even where the study used another organism, and not in the table's order.

Column: Supplementaryfile1.pdf-0-No
Genes (20): C3, POLR3G, C6, SUPT20H, C12orf57, C7, PLAC8, POLR3E, TBL1XR1, C5, POLR3H, C9, POLR3F, CD82, C4A, CKLF, MIEN1, C2, BBS9, NUCLEOLIN
